Paper: PMC10107240 (part 8 of 8)
Gene lists read by software from the paper's tables and supplementary files (Rummagene). Names were converted to human gene symbols, whatever the organism studied; row order is not kept.

Column: JMV-95-0-s001.xlsx-Table_S13-Unnamed_2
Caption: from patients with COVID‐19, published between December 2019 and January 2021 (Supporting Information: Table **Si**)  Supporting information  Click here for additional data file
Genes (123): ANLN, AURKA, AURKB, BIRC5, BMP4, BRCA2, BUB1, BUB1B, CAV2, CCNA1, CCNB1, CCNB2, CCNE1, CCNE2, CDC25A, CDC25C, CDC45, CDC6, CDC7, CDCA2, CDCA3, CDCA5, CDK1, CDKN1C, CDKN2A, CDKN3, CDT1, CENPA, CENPE, CENPI, CENPK, CENPM, CENPN, CENPW, CEP55, CHEK1, CIT, CYP1A1, DLGAP5, DMC1, DNA2, DSCC1, E2F1, E2F7, EGF, ERCC6L, ESPL1, EXO1, FBXL15, FBXO43, FBXO5, FEN1, FKBP6, FOXM1, GFI1B, GINS1, GINS2, GINS4, GMNN, GPR132, GTSE1, HELLS, HEPACAM2, HMGA2, IGF1, INHBA, KIF11, KIF18A, KIF18B, KIF23, KIFC1, KRT7, LIF, MCM10, MCM4, MCM6, MELK, MKI67, MNS1, MYB, MYBL2, NCAPG, NDC80, NEK2, NUSAP1, OIP5, ORC6, OSM, PBK, PDE3A, PKMYT1, PLK1, PLK4, POLE2, PRC1, PRKAR2B, PSMB10, RAD51, RRM2, RSPH1, SAC3D1, SACK1D, SGO1, SKA1, SKA3, SLC26A8, SMC2, SPAG5, SPC24, SSNA1, SUV39H2, SYCE1L, TEX15, TICRR, TNF, TOP2A, TPX2, TTK, TUBB1, TYMS, UBE2C, WEE1, ZWINT

Column: JMV-95-0-s001.xlsx-Table_S15-Supplementary_Table_S15_Top_10_gene_rankers_for_COVID-19_according_to_severity
Caption: from patients with COVID‐19, published between December 2019 and January 2021 (Supporting Information: Table **Si**)  Supporting information  Click here for additional data file
Genes (18): ADGRA1, BUB1, BUB1B, CDC6, CDK1, CIT, FBXL15, GPR132, KNL1, LIF, MKI67, OSM, PDE3A, PRKAR2B, PSMB10, SAC3D1, SSNA1, TOP2A
